Gene lists read by software from the paper's tables and supplementary files (Rummagene). Names were converted to human gene symbols, whatever the organism studied; row order is not kept.

Genes (19): ANXA11, APEX1, BAK1, BRCA1, CD40, EIF3H, ETHE1, FBN1, IFNK, LAG3, LGALS4, MAP1LC3A, PIN1, PNP, PRKAR1A, RBL1, RPS3A, SEC61G, UGCG
Column: pone.0046910.s009.docx-0-Genes_in_Datasheet
Caption: the changed proteins showed that they mostly were associated with cell regulatory functions (see **Table S6**)  Significantly changed proteins involved in apoptosis in cells incubated with POAG Abs. RGC5 cell were incubated with healthy serum, POAG serum or POAG antibodies. Proteins involved in apoptosis regulation were found to be significantly differently regulated in those cells incubated with either POAG serum or POAG Abs. The proteins differently regulated in the cells incubated with POAG Abs are shown in this table. The ID of the protein as well as the Gene information is given. Furthermore in column 3 the prediction whether the protein is regulated in a pro-apoptotic manner (increased) or an anti-apoptotic manner (decreased) is shown. Column 4 shows the fold change of the protein in the cells and the last column shows whether in general the protein is pro-apoptotic (increased) or anti-apoptotic (decreased).(DOCX)  Click here for additional data file

Paper: PMC3469602
